Paper: PMC7017630 (part 10 of 13)
Source: Rummagene, which extracts columns of genes from supplementary tables. Genes are given as human symbols even where the study used another organism, and not in the table's order.

Column: 12915_2020_743_MOESM12_ESM.xlsx-Duck_Lung1_ConvHP-gene
Caption: in quail, we examined pathway and GO term enrichment of DEGs (see Additional file **12**)  List of differentially expressed genes, FDR < 0.05 and fold change > 1.6 in infection study
Genes (1309): AAMP ABCA1 ABCB6 ABCC9 ABCE1 ABCF2 ABI1 ABRACL ACAA1 ACER2 ACKR2 ACKR4 ACOD1 ACOT7 ACSBG2 ACSL4 ACTA1 ACTC1 ACTR1A ACTR6 ADAM12 ADAM19 ADAMTS1 ADAMTS10 ADAMTS6 ADAMTS7 ADAMTSL3 ADAR ADCY7 ADCY8 ADD2 ADGRA1 ADGRG1 ADIPOR2 ADPGK ADRB1 AFF1 AGBL3 AGR2 AGTR2 AHCY AIDA AK2 AK3 AKT1 ALDH1A2 ALKBH4 ALKBH5 AMD1 AMIGO2 AMOT ANGPT1 ANGPTL1 ANK1 ANKRD17 ANKRD6 ANKRD9 ANKS4B ANO1 ANO8 ANP32E ANPEP ANTKMT ANTXRL ANXA13 AOX1 AP3M2 APAF1 APCDD1L APELA APIP ARHGAP1 ARHGAP18 ARHGAP40 ARHGAP42 ARHGAP8 ARHGDIB ARHGEF4 ARHGEF9 ARIH1 ARL14EP ARL6IP4 ARMC7 ARRDC4 ARSB ART5 ARVCF ASAP3 ASB2 ASB9 ASL ASNSD1 ASPA ASPG ASS1 ASXL3 ATG10 ATN1 ATOX1 ATP10A ATP1A1 ATP1B4 ATP2B1 ATP5F1D ATP5F1E ATP5MC1 ATP5MF ATP5MG ATP6AP1 ATRX B2M B3GAT2 B3GNT5 B3GNT7 B4GALNT3 B4GALNT4 B4GALT1 BACE2 BACH1 BACH2 BAG5 BAHD1 BAK1 BATF3 BBS7 BCL2A1 BCL2L14 BCL2L15 BCO1 BDKRB1 BFAR BHLHE40 BID BIRC2 BLOC1S5 BLTP1 BLVRA BMF BMP2 BMP6 BMX BNIP3L BOD1L1 BPGM BRIX1 C1QA C1QB C1QC C1QTNF12 C1R C1S C2CD2 C3 C7 CA2 CA4 CALCOCO2 CAMKK2 CAPN2 CAPN5 CARS1 CASP1 CASP3 CASP6 CASP7 CBFB CCDC12 CCDC152 CCDC28A CCDC3 CCDC40 CCDC80 CCDC88C CCL26 CCN1 CCN2 CCN4 CCNA2 CCNI CCR7 CD164 CD2 CD274 CD2AP CD34 CD44 CD47 CD58 CD7 CD81 CD82 CD83 CDCP1 CDK17 CDKL1 CDKN1A CDON CDR2 CEMIP2 CEP57 CEPT1 CFLAR CGAS CH25H CHAF1B CHCHD6 CHMP1B CHP1 CHST12 CHST2 CIAO2A CIAPIN1 CIBAR1 CIITA CISH CKAP2 CLCN4 CLIP2 CLMP CLSTN1 CLSTN3 CMIP CMPK2 CMTM8 CMTR1 CMTR2 CNIH1 CNKSR3 CNP CNTN3 CNTNAP5 COL14A1 COL1A2 COL24A1 COL3A1 COL5A1 COL5A2 COL6A1 COL6A2 COL6A3 COL6A6 COL9A3 COLEC11 COMMD8 COMP COPS5 COQ2 COTL1 COXFA4 COXFA4L2 CPAMD8 CPNE2 CPZ CREG1 CRIP2 CRISPLD2 CROT CRYL1 CRYM CRYZ CSF1 CSF3R CTDSPL CTSA CTSB CTSS CTTN CUEDC1 CWF19L2 CX3CR1 CXCL14 CYFIP2 CYSLTR1 DAAM1 DACH1 DAPK1 DBI DBNDD2 DCAF6 DCHS1 DCUN1D2 DDA1 DDB1 DDIT4 DDX60 DECR2 DENND2B DENND2D DGKD DGKQ DHCR24 DHODH DHX40 DHX58 DIO2 DIP2B DISP3 DLG3 DNAJA1 DNAJB9 DNAJC7 DNASE1L3 DNM3 DNMBP DOCK4 DONSON DPT DPY19L4 DPYD DRAM1 DRAM2 DRG1 DSCAM DSEL DSN1 DUSP1 DUSP10 DUSP22 DUSP5 DYNLL2 DYSF EDAR EDN1 EDN2 EEF1A1 EEF1A2 EEF1B2 EEF1D EEF1G EEF2K EEPD1 EFCAB3 EFCAB7 EFCC1 EFEMP1 EFHD1 EGFLAM EGR1 EHD4 EI24 EIF2AK2 EIF3A EIF3B EIF3D EIF3E EIF3F EIF3G EIF3H EIF3I EIF3M ELAPOR2 ELAVL2 ELN ELOVL7 ELP6 EMB EMC4 EMILIN2 ENDOD1 ENDOV ENTPD2 ENTPD5 EPB41 EPHA3 EPS8 EPS8L2 ERAP1 ERMP1 ESRP2 ETV6 ETV7 EVA1C F10 F2RL1 F2RL3 FADD FADS2 FAM171A1 FANCB FAS FAT1 FAT2 FAU FBH1 FBLN2 FBLN5 FBN1 FBN3 FBP1 FBXO3 FBXO33 FBXO45 FBXW4 FDFT1 FECH FGF7 FGFBP1 FGFR1 FGFR3 FGFRL1 FGG FGL1 FHIP1A FHL1 FIBIN FKBP1A FKBP4 FKBP5 FNDC1 FNDC3A FOXK1 FRAS1 FREM1 FRMD1 FRRS1 FRY FRZB FSTL1 FXN FYB1 FZD9 GABARAPL2 GALC GALNT11 GALNT15 GAMT GBE1 GCH1 GCLM GCNT1 GDA GDF1 GDPD5 GFI1B GFRA3 GFUS GGA2 GGT5 GJB3 GJC1 GK GLIPR2 GLIS1 GLTP GLUL GMCL1 GNG11 GNPTAB GPC1 GPCPD1 GPM6B GPR137B GPR50 GPR65 GPX4 GPX8 GRAMD1B GRB10 GREM1 GREM2 GRK5 GSDMA GSTO1 GTPBP4 GUCD1 GUCY1A2 H3-3A HACD4 HAGH HDAC9 HEBP1 HECA HELB HELZ2 HES6 HHIP HIF1A HIPK3 HIVEP1 HMGB2 HMGCS1 HNRNPUL2 HPX HRH1 HS2ST1 HS3ST1 HSD17B12 HSP90AA1 HSP90B1 HSPBAP1 HSPH1 HTATSF1 HTR1B HTR1D HTR1F HTRA1 HYI IFI35 IFIH1 IGF1 IGF2BP2 IGF2BP3 IGFBP2 IGFBP3 IGFBP4 IGSF3 IGSF5 IKBKE IL13RA1 IL17RA IL4I1 IL6ST INF2 INPP4A INPP5B INPP5D INSIG1 INTS12 IP6K2 IPCEF1 IPMK IRF1 IRF2 IRF7 IRF8 IRS4 ISCU ISLR ITGA11 ITGB2 ITGB3 ITPR1 IVNS1ABP JAG2 JARID2 JCAD JCHAIN JUN KANK4 KAZN KBTBD11 KCNJ8 KCNK1 KCNK13 KCNK17 KCNK5 KCNQ1 KCNQ3 KCNS1 KCTD15 KCTD20 KDM4A KDM7A KEL KIAA1549 KIF26A KIT KLC1 KLF15 KLF2 KLF6 KLHL14 KLHL5 KPNA2 KPNA6 KRT23 LAMP1 LAMP3 LANCL2 LARP1B LAYN LCOR LCP1 LDAF1 LGALS3 LGALSL LHFPL6 LIFR LIMK2 LIPA LMCD1 LMLN LMNA LMNB1 LMO2 LNPEP LOXL2 LPAR6 LPCAT2 LPGAT1 LPIN3 LRCH2 LRIG3 LRP5 LRRC32 LRRC8C LRRN2 LSS LTBP1 LY6D LY86 LY96 LYST LYVE1 MAEL MAFB MAGI2 MAMDC2 MAMLD1 MAN1A1 MANSC1 MAP2K5 MAP3K14 MAP3K8 MAP4K4 MAPKAPK5 MARCKSL1 MARCO MAST2 MAST3 MB MCF2L MCM4 MCTP2 MDFIC MECR MEGF6 MEOX2 MFAP1 MGAT4B MICALL2 MIER1 MINDY2 MISP MITD1 MKNK2 MLF1 MMEL1 MMP11 MMP15 MORC2 MOV10 MPC1 MPDZ MPEG1 MRPL30 MRPS15 MRPS26 MRTFB MSLN MSMO1 MT-ND3 MTMR14 MTMR4 MUC13 MXI1 MYBPC1 MYC MYD88 MYH10 MYH3 MYH7B MYH9 MYL10 MYL3 MYL9 MYO10 MYO6 MYORG MYOZ3 NACA NAMPT NANP NARF NCF4 NDNF NDRG3 NDRG4 NDUFC2 NDUFS3 NDUFV1 NDUFV2 NEK6 NELL2 NEO1 NET1 NEURL1 NF2 NFAM1 NFIL3 NFKB1 NFKB2 NFKBIE NHERF2 NHS NIBAN1 NID1 NINJ1 NKAIN3 NKRF NKTR NPNT NPTX2 NRBP2 NRG4 NRGN NRIP1 NRK NRP1 NRP2 NRROS NRSN1 NSD2 NSUN3 NT5C3B NT5DC2 NT5E NTN4 NUAK2 NUB1 NUDT13 NUDT9 NUGGC NUP210L NUSAP1 NXN NXPH2 ODC1 ODF2L OGFR OLFML2A OLFML3 OPTN ORAI2 ORC3 OSGIN1 OSMR OTUD4 OXCT1 P2RX4 P2RX7 P2RY6 P3H2 PA2G4 PAAF1 PABPC1 PAK1 PAK2 PARD3B PARP9 PBX4 PCBD2 PCGF5 PCMTD2 PCNA PCSK2 PCSK6 PDE10A PDE1C PDGFD PDGFRA PDK1 PDZRN3 PDZRN4 PEBP1 PELI1 PEX5L PFDN5 PFKP PGAP2 PGGHG PGK1 PGM2L1 PGR PHACTR2 PHF11 PHKB PHYHD1 PIEZO2 PIP5K1B PITPNC1 PKD1 PKDCC PKIA PKP2 PLA1A PLA2G6 PLAC8 PLAGL1 PLAU PLBD1 PLCL2 PLD1 PLEC PLEKHA7 PLEKHG1 PLEKHG4 PLEKHO1 PLIN2 PLK2 PLOD1 PLOD2 PLXNB2 PMAIP1 PML PNPLA4 PNRC1 POFUT3 POLE3 POSTN PPARGC1A PPHLN1 PPIB PPIC PPIP5K2 PPM1K PPP1CB PPP1R3D PRDM1 PRELID2 PRELP PRICKLE1 PRIMA1 PRIMPOL PRKAR1B PRKX PROM1 PROS1 PRSS23 PRXL2C PSCA PSD PSMD7 PSMD9 PSME3IP1 PSME4 PSMG1 PSTPIP1 PSTPIP2 PTBP2 PTBP3 PTCHD3 PTGFR PTGFRN PTGR2 PTGS2 PTK2B PTN PTP4A3 PTPN12 PTPRC PTPRU PUDP PXK RAB10 RAB11FIP5 RAB19 RAB26 RAB40B RAB44 RAC3 RACGAP1 RAI14 RALGDS RAMP3 RANBP2 RAP2A RAPGEF5 RARRES1 RASGEF1B RASGRP3 RASL11B RBL1 RBL2 RBM38 RBMS1 RBP5 RCAN2 RCN1 RDH10 RECK REPS2 RETREG2 RFFL RFTN1 RFTN2 RGCC RGS2 RHOC RHOG RICTOR RIGI RILPL2 RIPK1 RIPOR3 RMDN3 RNASEL RNF114 RNF138 RNF144A RNF150 RNF19A RNF19B RNF213 RNF216 RNF24 RNF38 RNFT2 ROBO2 ROR2 RP9 RPA1 RPA2 RPL10A RPL11 RPL12 RPL13 RPL15 RPL17 RPL19 RPL21 RPL22 RPL23 RPL23A RPL24 RPL26L1 RPL27A RPL29 RPL3 RPL30 RPL31 RPL32 RPL34 RPL35 RPL35A RPL36 RPL37A RPL38 RPL39 RPL4 RPL5 RPL6 RPL7 RPL7A RPL8 RPL9 RPLP0 RPLP2 RPS11 RPS12 RPS13 RPS14 RPS15A RPS16 RPS18 RPS2 RPS20 RPS24 RPS25 RPS27A RPS27L RPS28 RPS29 RPS3 RPS3A RPS4X RPS5 RPS6KA5 RPS7 RPS8 RPSA RRP36 RSAD2 RSPO1 RSPO3 RSPRY1 RUBCN RUBCNL RUNX1 RUNX2 S1PR1 SAA2 SAMD12 SAMHD1 SAT1 SBF1 SBNO2 SCARA5 SCARB2 SCD SCN3B SCPEP1 SCUBE1 SDC4 SDCCAG8 SDF4 SDK1 SELENOP SEMA4A SEMA4D SEMA5B SEMA7A SENP2 SERINC1 SERPINB10 SERPINE2 SERPINH1 SERTAD2 SETX SFRP2 SGMS1 SH3BGRL2 SH3BP4 SH3BP5 SH3KBP1 SH3PXD2B SH3TC1 SH3TC2 SHCBP1 SHISA2 SHISA5 SIKE1 SKI SKP1 SLBP SLC16A6 SLC20A1 SLC24A1 SLC25A22 SLC25A24 SLC25A29 SLC25A38 SLC25A5 SLC26A11 SLC26A2 SLC29A1 SLC2A3 SLC2A5 SLC30A10 SLC39A8 SLC43A2 SLC43A3 SLC44A2 SLC46A2 SLC46A3 SLC60A1 SLC66A3 SLC6A15 SLC8A1 SLC9A1 SLC9A2 SLC9D1 SLCO2A1 SLCO2B1 SLCO3A1 SLF2 SMARCA2 SMC2 SMC4 SMPD4 SMS SMTNL2 SNAI2 SNAP91 SNX10 SNX3 SNX6 SNX8 SOCS1 SOCS2 SOCS3 SOD1 SORBS1 SORBS3 SOX4 SOX6 SPAG9 SPAM1 SPATA6 SPATS2 SPATS2L SPI1 SPPL2A SPRED1 SPRED2 SPSB1 SPTLC2 SRD5A1 SREK1 SRGAP1 SRP72 SSBP3 ST3GAL5 STAB2 STARD3NL STAT1 STAT3 STAT4 STAU2 STC2 STEAP3 STMN1 STMN2 STOML1 STOX2 STRIP2 STS STUB1 STX17 STXBP1 SUCLG2 SUSD3 SUSD5 SYBU SYCE3 SYCP3 SYNE1 SYNJ2BP SYNM SYNPO SYT1 TACC3 TAGAP TAL1 TAP1 TAP2 TAPBPL TARS1 TASOR2 TBC1D9 TCIRG1 TDO2 TDRD6 TES TESC TEX2 TF TFCP2L1 TFEC TFPI2 TFRC TGFB3 TGFBI TGFBR2 TGM2 THBS3 THEMIS2 THUMPD2 TIE1 TIFA TIMM10 TIMP4 TJP1 TKT TLDC2 TLK2 TLR2 TLR3 TLR4 TLR5 TMCC3 TMED3 TMEFF2 TMEM106A TMEM123 TMEM140 TMEM14C TMEM150C TMEM164 TMEM200A TMEM254 TMEM50B TMLHE TMPO TMPRSS2 TMPRSS7 TMTC4 TNC TNFAIP2 TNFAIP3 TNFRSF11B TNFRSF18 TNFRSF1A TNFSF10 TNFSF15 TNFSF4 TNFSF8 TNIP1 TNIP2 TNNC2 TNRC6B TNS4 TOMM20 TOR2A TOR4A TP53I11 TPH1 TPP1 TPPP3 TPRA1 TPRN TPX2 TRAF2 TRAF3 TRAF3IP2 TRAF5 TRAFD1 TRANK1 TREM2 TRIM14 TRIM24 TRIM25 TRIM35 TRIM46 TRIM47 TRIM65 TRIM7 TRMT9B TRPC3 TRPC6 TRPS1 TSHZ1 TSHZ2 TSNARE1 TSPAN13 TSPAN15 TSPAN18 TSPAN32 TSPAN8 TSR3 TTC3 TTL TTLL5 TTYH3 TUT4 TXNDC9 TXNRD1 UACA UBA2 UBA6 UBE2G1 UBL5 UBR2 UBXN6 UFD1 ULK2 UNC13C UNC13D UNC93B1 URI1 URM1 USP12 USP18 USP35 USP37 USP53 USP6NL VASH1 VCAM1 VCAN VCPKMT VEZT VGLL3 VIPR1 VIPR2 VPS13B VPS37B VWA2 VWA8 VWF WBP1L WBP4 WDFY1 WDFY2 WDFY4 WDTC1 WHAMM WIF1 WNT2B WNT3A WNT7A WWC3 XDH XG XPA XPO1 YAP1 YBX1 YBX3 YIPF4 ZBED1 ZBTB16 ZBTB47 ZC3H12A ZCCHC2 ZCCHC24 ZDHHC2 ZEB1 ZFAND2A ZFAND5 ZFHX4 ZFTRAF1 ZFYVE21 ZNF366 ZNF385D ZNF521 ZNF710 ZUP1 ZYX

Column: 12915_2020_743_MOESM12_ESM.xlsx-Duck_Lung1_ConvHP-chicken_ortholog
Caption: in quail, we examined pathway and GO term enrichment of DEGs (see Additional file **12**)  List of differentially expressed genes, FDR < 0.05 and fold change > 1.6 in infection study
Genes (1349): AAMP ABCA1 ABCA8 ABCA9 ABCB1 ABCB6 ABCC9 ABCE1 ABCF2 ABI1 ABRACL ACAA1 ACER2 ACKR2 ACKR4 ACOD1 ACOT4 ACOT7 ACSBG2 ACSL4 ACTA1 ACTC1 ACTR1A ACTR6 ADAM12 ADAM19 ADAMTS1 ADAMTS2 ADAMTS6 ADAMTS7 ADAMTSL3 ADAR ADCY7 ADCY8 ADD2 ADGRA1 ADGRG1 ADIPOR2 ADPGK ADRB1 AFF1 AGBL3 AGR2 AGTR2 AHCY AHNAK2 AIDA AK2 AK3 AK4 AKR1B1 AKT1 ALDH1A2 ALKBH4 ALKBH5 AMD1 AMIGO2 AMOT ANGPT1 ANGPTL1 ANK1 ANKRD17 ANKRD33 ANKRD6 ANKRD9 ANKS4B ANO1 ANO8 ANP32E ANPEP ANTKMT ANTXRL ANXA13 AOX1 AP3M2 APAF1 APCDD1L APELA APIP APOA1 ARHGAP1 ARHGAP18 ARHGAP40 ARHGAP42 ARHGAP8 ARHGDIB ARHGEF4 ARHGEF9 ARIH1 ARK2C ARL14EP ARMC7 ARRDC4 ARSB ARVCF ASAP3 ASB2 ASB9 ASNSD1 ASPA ASPG ASS1 ASXL3 ATN1 ATOH8 ATOX1 ATP10A ATP1B4 ATP2B1 ATP5F1D ATP5F1E ATP5MC1 ATP5MF ATP5MG ATP6AP1 ATRX B2M B3GAT2 B3GNT5 B3GNT7 B4GALNT3 B4GALNT4 B4GALT1 BACE2 BACH1 BACH2 BAG5 BAHD1 BAK1 BATF3 BBS7 BCL2A1 BCL2L13 BCL2L14 BCL2L15 BCO1 BDKRB1 BEAN1 BFAR BHLHE40 BHMT BID BIRC2 BLOC1S5 BLTP1 BLVRA BMF BMP2 BMP6 BMX BNIP3L BOD1L1 BPGM BRIX1 BRWD1 BTF3 C1QA C1QB C1QC C1QTNF12 C1R C1S C2CD2 C3 C4BPA C7 CA2 CA3 CA4 CALCOCO2 CAMKK2 CAPN2 CAPN5 CARD19 CARS1 CASP1 CASP10 CASP3 CASP6 CASP7 CBFB CCDC12 CCDC28A CCDC3 CCDC40 CCDC80 CCDC88C CCL5 CCN1 CCN2 CCN4 CCNA2 CCNI CCR7 CD164 CD2 CD274 CD2AP CD34 CD44 CD47 CD81 CD82 CD83 CDCP1 CDK17 CDKL1 CDKN1A CDON CDR2 CEMIP2 CEP57 CEPT1 CERS4 CFLAR CGAS CH25H CHAF1B CHCHD10 CHCHD6 CHMP1B CHP1 CHST12 CHST2 CIAPIN1 CISH CKAP2 CLCN4 CLIC2 CLIP2 CLMP CLSTN1 CLSTN3 CMBL CMIP CMPK2 CMTM8 CMTR1 CMTR2 CNIH1 CNKSR3 CNP CNTN3 CNTNAP5 COL14A1 COL1A2 COL24A1 COL3A1 COL5A1 COL5A2 COL6A1 COL6A2 COL6A3 COL6A6 COL9A3 COLEC11 COMMD8 COMP COPS5 COQ2 COTL1 COX4I1 COXFA4 CPAMD8 CPNE2 CPZ CREG1 CRISPLD2 CROT CRYL1 CRYM CRYZ CSF1 CSF2RB CSF3R CST3 CTDSPL CTSA CTSB CTSS CTTN CUEDC1 CWF19L2 CX3CL1 CX3CR1 CXCL14 CYB561A3 CYBRD1 CYFIP2 CYP1B1 CYP20A1 CYP2D6 CYP8B1 CYSLTR1 DAAM1 DACH1 DAPK1 DBNDD2 DCAF6 DCHS1 DCUN1D2 DDA1 DDB1 DDIT4 DDX60 DECR2 DENND2B DENND2D DGKD DGKQ DHCR24 DHODH DHX40 DHX58 DIO2 DIP2B DISP3 DLG3 DNAJA1 DNAJB9 DNAJC7 DNASE1L3 DNM3 DNMBP DOCK4 DONSON DPT DPY19L4 DPYD DRAM1 DRAM2 DRG1 DSCAM DSEL DSN1 DUSP1 DUSP10 DUSP22 DUSP5 DYNLL2 DYSF EDAR EDN1 EDN2 EEF1A1 EEF1A2 EEF1B2 EEF1D EEF2K EEPD1 EFCAB3 EFCAB7 EFCC1 EFEMP1 EFHD1 EGFLAM EGR1 EI24 EIF1 EIF2AK2 EIF3A EIF3B EIF3D EIF3E EIF3G EIF3H EIF3I EIF3M ELAPOR2 ELAVL2 ELF3 ELN ELOVL7 ELP6 EMB EMILIN2 ENDOD1 ENDOV ENTPD2 ENTPD5 EPB41 EPHA3 EPS8 EPS8L2 ERAP1 ERMP1 ESRP2 ETV6 EVA1C EXOSC1 F10 F2RL1 F2RL3 FAAH FABP5 FADD FADS2 FAM171A1 FANCB FAS FAT1 FAT2 FAU FBH1 FBLN2 FBLN5 FBN1 FBN3 FBP1 FBXO3 FBXO33 FBXO45 FBXW4 FDFT1 FECH FGF7 FGFBP1 FGFR3 FGFRL1 FGG FGL1 FHIP1B FHL1 FIBIN FKBP1A FKBP4 FKBP5 FNDC1 FNDC3A FOXG1 FOXK1 FRAS1 FREM1 FRMD1 FRRS1 FRY FRZB FSTL1 FTCD FTH1 FXN FYB1 FZD9 GABARAPL2 GALC GALNT11 GALNT15 GAMT GBE1 GBP7 GCH1 GCLM GCNT1 GDA GDF1 GDPD5 GFI1B GFRA3 GFUS GGA2 GGT5 GIMAP1 GJB3 GJC1 GK GLIPR2 GLIS1 GLTP GLUL GMCL1 GNAQ GNPTAB GPC1 GPC2 GPCPD1 GPM6B GPR137B GPR50 GPR65 GPX4 GPX8 GRAMD1B GRB10 GREM1 GREM2 GRK5 GSDMA GSTO1 GTPBP4 GUCD1 GUCY1A2 H1-0 H3-5 HACD4 HACE1 HAGH HCLS1 HEBP1 HECA HELB HELZ2 HEXIM1 HHIP HIF1A HIPK3 HIVEP1 HMGB2 HNRNPK HNRNPUL2 HPX HRH1 HS3ST1 HSD17B12 HSP90AA1 HSP90B1 HSPA12B HSPBAP1 HSPH1 HTATSF1 HTR1B HTR1D HTR1F HTRA1 HYI IDI1 IFI35 IFI6 IFIH1 IFIT5 IGF1 IGF2BP2 IGF2BP3 IGFBP2 IGFBP3 IGFBP4 IGSF3 IGSF5 IKBKE IL13RA1 IL17RA IL4I1 IL6ST INF2 INPP4A INPP5B INPP5D INSIG1 INTS12 INTS6L IP6K2 IPCEF1 IPMK IRF1 IRF2 IRF7 IRF8 IRS4 ISCU ISLR ITGA11 ITGB2 ITPR1 IVNS1ABP JAG2 JARID2 JCAD JCHAIN JUN KANK4 KAZN KBTBD11 KCNJ8 KCNK1 KCNK13 KCNK17 KCNK5 KCNQ1 KCNQ3 KCNS1 KCTD15 KCTD20 KDM4A KDM7A KEL KIAA1549 KIF26A KIT KLF15 KLF2 KLF6 KLHL14 KLHL5 KPNA2 KPNA6 KRT19 KRT23 KRT5 LAMA3 LAMP1 LAMP3 LANCL2 LARP1B LCN15 LCOR LCP1 LDAF1 LGALS3 LGALSL LHFPL6 LIFR LIMK2 LIMS1 LIPA LITAF LMCD1 LMLN LMNB1 LMO2 LNPEP LOXL2 LPAR6 LPCAT2 LPGAT1 LRCH2 LRIG3 LRP5 LRRC32 LRRC8C LRRN2 LSS LTBP1 LY6E LY86 LY96 LYST LYVE1 MAEL MAFB MAGI2 MAMDC2 MAMLD1 MAN1A1 MANSC1 MAOA MAOB MAP2K5 MAP3K14 MAP3K20 MAP3K8 MAP4K4 MAPKAPK5 MARCKSL1 MARCO MAST2 MAST3 MB MCF2L MCM4 MCRIP2 MCTP2 MDFIC MDGA2 MECR MEGF6 MEOX2 MFAP1 MGAT4B MICALL2 MIER1 MINDY2 MISP MITD1 MLF1 MMEL1 MMP11 MMP15 MMP2 MORC2 MOV10 MPC1 MPDZ MPEG1 MRPS12 MRPS15 MRPS26 MRTFB MSLN MSMO1 MST1 MTARC2 MTMR14 MTMR4 MUC13 MX1 MXI1 MYBPC1 MYC MYD88 MYH10 MYH7B MYH9 MYL10 MYL3 MYO6 MYORG MYOZ3 NACA NAMPT NANP NARF NCF4 NDNF NDRG4 NDUFC2 NDUFS3 NDUFV1 NDUFV2 NEK6 NELL2 NEO1 NET1 NEURL1 NF2 NFAM1 NFIL3 NFKB1 NFKB2 NFKBIE NHERF2 NHS NIBAN1 NICOL1 NID1 NINJ1 NKRF NKTR NME2 NMRK2 NPNT NPTX2 NRBP2 NREP NRG4 NRGN NRK NRP1 NRP2 NRROS NRSN1 NSD2 NSUN3 NT5C1B NT5C3B NT5DC2 NT5E NTN4 NUAK2 NUB1 NUDT13 NUDT3 NUDT9 NUP210L NUSAP1 NXN NXPH2 OASL ODC1 ODF2L OGFR OLFML2A OLFML3 OPTN ORAI2 ORC3 ORM1 OSGIN1 OSMR OTUD4 OXCT1 P2RX4 P2RX7 P2RY6 P3H2 PA2G4 PAAF1 PAK1 PAK2 PALM2AKAP2 PARD3B PARP12 PARP14 PARP9 PBX4 PCBD2 PCGF5 PCMTD2 PCNA PCSK2 PCSK6 PDE10A PDE1C PDGFD PDGFRA PDK1 PDLIM5 PDZRN3 PDZRN4 PEBP1 PEX5L PFDN5 PFKP PGAP2 PGGHG PGK1 PGR PHACTR2 PHF11 PHKB PIEZO2 PIGR PIP5K1B PKD1 PKIA PKP2 PLA1A PLA2G6 PLAU PLBD1 PLCL2 PLD1 PLEKHA7 PLEKHG1 PLEKHG4 PLEKHO1 PLIN2 PLK2 PLOD1 PLOD2 PLXNB2 PMAIP1 PNPLA4 PNRC1 POFUT3 POLE3 POSTN PPARGC1A PPHLN1 PPIB PPIC PPIP5K1 PPIP5K2 PPM1K PPP1CB PPP1R3D PRDM1 PRELP PRICKLE1 PRIMA1 PRIMPOL PRKAR1B PRKX PROM1 PROS1 PRSS23 PRXL2C PSCA PSD PSMA4 PSMD10 PSMD7 PSME3IP1 PSME4 PSMG1 PSTPIP1 PSTPIP2 PTBP2 PTBP3 PTGDS PTGFR PTGFRN PTGS2 PTN PTP4A3 PTPN12 PTPRC PTPRN2 PTPRU PUDP PXDNL PXK RAB10 RAB11FIP5 RAB19 RAB26 RAB40B RAC3 RACGAP1 RACK1 RAI14 RALGDS RANBP2 RAP1A RAP2A RAPGEF5 RARRES1 RASA1 RASGEF1B RASGRP3 RASL11B RBL1 RBL2 RBM38 RBMS1 RBP5 RCAN2 RCN1 RDH10 RECK REPS2 RFFL RFTN1 RFTN2 RGCC RGS2 RHOC RICTOR RIPK1 RIPK3 RIPOR3 RMDN3 RNASEL RNF113A RNF114 RNF138 RNF144A RNF150 RNF19A RNF19B RNF213 RNF216 RNF24 RNF38 RNFT2 ROBO2 ROR2 RP9 RPA1 RPA2 RPAIN RPL10A RPL11 RPL12 RPL13 RPL15 RPL17 RPL19 RPL21 RPL22 RPL23 RPL23A RPL24 RPL27A RPL29 RPL3 RPL30 RPL31 RPL32 RPL34 RPL35 RPL35A RPL36 RPL36A RPL37A RPL38 RPL39 RPL4 RPL5 RPL6 RPL7 RPL7A RPL8 RPL9 RPLP2 RPRML RPS11 RPS12 RPS13 RPS14 RPS15A RPS16 RPS2 RPS20 RPS21 RPS24 RPS25 RPS27A RPS27L RPS28 RPS29 RPS3 RPS3A RPS4X RPS5 RPS6KA5 RPS7 RPS8 RPSA RSAD2 RSPO1 RSPO3 RSPRY1 RUBCN RUBCNL RUNX1 RUNX2 S100A9 S1PR1 SAMD12 SAMD9L SAMHD1 SAT1 SBF1 SBNO2 SCARA5 SCARB2 SCD SCN3B SCPEP1 SCUBE1 SDC4 SDCCAG8 SDF4 SDK1 SELE SELENOO SELENOP SEMA4D SEMA5B SEMA7A SENP2 SERINC1 SERPINB1 SERPINB10 SERPINE2 SERPINH1 SERTAD2 SETX SFRP2 SGMS1 SH3BGRL2 SH3BP4 SH3BP5 SH3KBP1 SH3PXD2B SH3TC1 SH3TC2 SHCBP1 SHISA2 SHISA5 SIKE1 SKI SLBP SLC16A6 SLC1A6 SLC20A1 SLC24A1 SLC25A22 SLC25A24 SLC25A29 SLC25A38 SLC25A5 SLC26A11 SLC26A2 SLC29A1 SLC2A3 SLC2A5 SLC30A10 SLC39A8 SLC43A2 SLC46A2 SLC46A3 SLC60A1 SLC66A3 SLC6A15 SLC6A2 SLC8A1 SLC9A2 SLC9D1 SLCO2A1 SLCO2B1 SLCO3A1 SLF2 SMC2 SMC4 SMPD4 SMS SMTNL2 SNAI2 SNAP91 SNX10 SNX3 SNX6 SNX8 SOCS1 SOCS2 SOCS3 SOD1 SORBS1 SOX18 SOX4 SOX6 SP1 SPAG9 SPAM1 SPATA6 SPATS2 SPATS2L SPI1 SPINK7 SPPL2A SPRED1 SPRED2 SPSB1 SPTLC2 SRD5A1 SREK1 SRP72 SSBP3 ST3GAL5 STAB2 STARD3NL STAT1 STAT3 STAT4 STAU2 STC2 STEAP3 STMN1 STMN2 STOML1 STOX2 STS STUB1 STX17 SUCLG2 SUSD3 SYBU SYCE3 SYCP3 SYNE1 SYNM SYNPO SYT1 TACC3 TAGAP TAL1 TAP1 TAP2 TAPBPL TARS1 TASOR2 TBC1D9 TDO2 TDRD6 TENT5A TES TESC TEX2 TF TFCP2L1 TFEC TFF2 TFPI2 TFRC TGFB2 TGFB3 TGFBI TGFBR2 TGM2 THEMIS2 THUMPD2 TIE1 TIFA TIMM10 TIMP4 TJP1 TKT TLDC2 TLK2 TLR3 TLR4 TLR5 TMCC3 TMED3 TMEFF2 TMEM123 TMEM140 TMEM14C TMEM150C TMEM164 TMEM200A TMEM254 TMEM273 TMEM50B TMLHE TMOD4 TMPO TMPRSS2 TMPRSS7 TMTC4 TNC TNFAIP2 TNFAIP3 TNFRSF11B TNFRSF1A TNFSF10 TNFSF15 TNFSF4 TNFSF8 TNIP1 TNIP2 TNNC2 TNRC6B TNS4 TOMM20 TOR1AIP2 TOR1B TOR2A TOR4A TP53I11 TPH1 TPM2 TPP1 TPPP3 TPRA1 TPRN TPX2 TRAF2 TRAF3 TRAF3IP2 TRAF5 TRAFD1 TRANK1 TREM2 TRIM14 TRIM24 TRIM25 TRIM35 TRIM47 TRIM65 TRMT9B TRPC3 TRPC6 TRPS1 TRPV6 TSHZ1 TSHZ2 TSNARE1 TSPAN13 TSPAN15 TSPAN18 TSPAN32 TSPAN8 TSR3 TTC3 TTC31 TTL TTLL5 TTYH3 TUT4 TXNDC9 TXNRD1 UACA UBA2 UBA6 UBE2G1 UBL5 UBR2 UBXN6 UFD1 ULK2 UNC13C UNC13D UNC93B1 UQCRB URI1 URM1 USP12 USP18 USP22 USP35 USP37 USP53 USP6NL VASH1 VCAM1 VCAN VCPKMT VEZT VGLL3 VIPR1 VIPR2 VPS13B VPS33B VPS37B VWA2 VWA8 VWF WBP1L WBP4 WDFY1 WDFY2 WDFY4 WDTC1 WHAMM WIF1 WNT2B WNT3A WNT7A WWC3 XDH XG XPA XPO1 YAP1 YBX1 YBX3 YIPF4 ZBED1 ZBTB16 ZBTB47 ZC3H12A ZCCHC2 ZCCHC24 ZDHHC2 ZEB1 ZFAND2A ZFAND5 ZFHX4 ZFTRAF1 ZFYVE21 ZNF366 ZNF385D ZNF521 ZNF710 ZNRF2 ZP3 ZUP1 ZYX

Column: 12915_2020_743_MOESM12_ESM.xlsx-Duck_Lung1_ConvHP-quail_ortholog
Caption: in quail, we examined pathway and GO term enrichment of DEGs (see Additional file **12**)  List of differentially expressed genes, FDR < 0.05 and fold change > 1.6 in infection study
Genes (1270): AAMP ABCA1 ABCB6 ABCC9 ABCE1 ABCF2 ABI1 ABRACL ACAA1 ACER2 ACKR2 ACKR4 ACOD1 ACOT7 ACSBG2 ACSL4 ACTA1 ACTC1 ACTR1A ACTR6 ADAM12 ADAM19 ADAMTS1 ADAMTS2 ADAMTS6 ADAMTS7 ADAMTSL3 ADAR ADCY7 ADCY8 ADD2 ADGRA1 ADGRG1 ADIPOR2 ADPGK ADRB1 AFF1 AGBL3 AGR2 AGTR2 AHCY AHNAK2 AIDA AK2 AK3 AK4 AKT1 ALDH1A2 ALKBH4 ALKBH5 AMD1 AMIGO2 AMOT ANGPT1 ANGPTL1 ANK1 ANKRD17 ANKRD33 ANKRD6 ANKRD9 ANKS4B ANO1 ANO8 ANP32E ANPEP ANTKMT ANTXRL ANXA13 AOX1 APAF1 APCDD1L APELA APIP APOA1 ARHGAP1 ARHGAP18 ARHGAP40 ARHGAP42 ARHGAP8 ARHGDIB ARHGEF4 ARHGEF9 ARIH1 ARK2C ARL14EP ARMC7 ARRDC4 ARSB ART5 ARVCF ASAP3 ASB2 ASB9 ASNSD1 ASPA ASPG ASS1 ASXL3 ATG10 ATN1 ATOH8 ATOX1 ATP10A ATP1B4 ATP2B1 ATP5F1D ATP5F1E ATP5MC1 ATP5MF ATP5MG ATP6AP1 ATRX B2M B3GAT2 B3GNT5 B3GNT7 B4GALNT3 B4GALNT4 B4GALT1 BACE2 BACH1 BACH2 BAG5 BAHD1 BAK1 BATF3 BBS7 BCL2A1 BCL2L13 BCL2L14 BCL2L15 BCO1 BDKRB1 BFAR BHLHE40 BID BIRC2 BLOC1S5 BLTP1 BLVRA BMF BMP2 BMP6 BMX BNIP3L BOD1L1 BPGM BRIX1 BRWD1 BTF3 C1QA C1QB C1QC C1QTNF12 C1R C1S C2CD2 C3 C7 CA4 CALCOCO2 CAMKK2 CAPN2 CAPN5 CARD19 CARS1 CASP10 CASP3 CASP6 CASP7 CBFB CCDC12 CCDC152 CCDC28A CCDC3 CCDC40 CCDC80 CCDC88C CCN1 CCN2 CCN4 CCNA2 CCNI CCR7 CD164 CD2 CD2AP CD34 CD44 CD47 CD7 CD81 CD82 CD83 CDCP1 CDK17 CDKL1 CDKN1A CDON CDR2 CEMIP2 CEP57 CEPT1 CFH CFLAR CGAS CH25H CHAF1B CHCHD10 CHCHD6 CHMP1B CHP1 CHST12 CHST2 CIAPIN1 CIITA CISH CKAP2 CLCN4 CLIP2 CLMP CLSTN1 CLSTN3 CMIP CMPK2 CMTM8 CMTR1 CMTR2 CNIH1 CNKSR3 CNP CNTN3 CNTNAP5 COL14A1 COL1A2 COL24A1 COL3A1 COL5A1 COL5A2 COL6A1 COL6A2 COL6A3 COL6A6 COL9A3 COLEC11 COMMD8 COMP COPS5 COQ2 COTL1 COXFA4 CPAMD8 CPNE2 CPZ CREG1 CRIP2 CRISPLD2 CROT CRYL1 CRYZ CSF1 CSF3R CTDSPL CTSA CTSB CTSS CTTN CUEDC1 CWF19L2 CX3CL1 CX3CR1 CXCL14 CYFIP2 CYSLTR1 DAAM1 DACH1 DAPK1 DBNDD2 DCAF6 DCHS1 DCUN1D2 DDA1 DDB1 DDIT4 DDX60 DECR2 DENND2B DENND2D DGKD DGKQ DHCR24 DHODH DHX40 DHX58 DIO2 DIP2B DISP3 DLG3 DNAJA1 DNAJB9 DNAJC7 DNASE1L3 DNM3 DNMBP DOCK4 DONSON DPT DPY19L4 DPYD DRAM1 DRAM2 DRG1 DSCAM DSEL DSN1 DUSP1 DUSP10 DUSP22 DUSP5 DYNLL2 DYSF EDAR EDN1 EDN2 EEF1A1 EEF1A2 EEF1B2 EEF1D EEF2K EEPD1 EFCAB3 EFCAB7 EFCC1 EFEMP1 EFHD1 EGFLAM EGR1 EHD4 EI24 EIF1 EIF2AK2 EIF3A EIF3B EIF3D EIF3E EIF3F EIF3H EIF3I EIF3M ELAPOR2 ELAVL2 ELF3 ELN ELOVL7 ELP6 EMB EMILIN2 ENDOD1 ENDOV ENTPD2 ENTPD5 EPB41 EPHA3 EPS8 EPS8L2 ERAP1 ERMP1 ESRP2 ETV6 EVA1C EXOSC1 F10 F2RL1 F2RL3 FADD FADS2 FAM171A1 FANCB FAS FAT1 FAT2 FBH1 FBLN2 FBLN5 FBN1 FBN3 FBXO3 FBXO33 FBXO45 FBXW4 FDFT1 FECH FGF7 FGFBP1 FGFR3 FGFRL1 FGG FGL1 FHIP1B FHL1 FIBIN FKBP1A FKBP4 FKBP5 FNDC1 FNDC3A FOXK1 FRAS1 FREM1 FRMD1 FRRS1 FRY FRZB FSTL1 FTCD FTH1 FXN FYB1 FZD9 GABARAPL2 GALC GALNT11 GALNT15 GAMT GBE1 GCH1 GCLM GCNT1 GDA GDF1 GFI1B GFRA3 GFUS GGA2 GGT5 GJC1 GK GLIPR2 GLIS1 GLTP GLUL GNAQ GNPTAB GPC1 GPCPD1 GPM6B GPR137B GPR50 GPR65 GPX4 GPX8 GRAMD1B GRB10 GREM1 GREM2 GRK5 GSDMA GTPBP4 GUCD1 GUCY1A2 H3-3A HACD4 HACE1 HCLS1 HEBP1 HECA HELB HELZ2 HHIP HIF1A HIPK3 HIVEP1 HMGB2 HMGCS1 HPX HRH1 HS2ST1 HS3ST1 HSD17B12 HSP90AA1 HSP90B1 HSPBAP1 HSPH1 HTATSF1 HTR1B HTR1D HTR1F HTRA1 HYI IFIH1 IGF1 IGF2BP2 IGF2BP3 IGFBP2 IGFBP3 IGFBP4 IGSF3 IGSF5 IKBKE IL13RA1 IL17RA IL4I1 IL6ST INPP4A INPP5B INPP5D INSIG1 INTS12 IP6K2 IPCEF1 IPMK IRF1 IRF2 IRF7 IRF8 IRS4 ISCU ITGA11 ITGB2 ITGB3 ITPR1 IVNS1ABP JAG2 JARID2 JCAD JCHAIN JUN KANK4 KAZN KBTBD11 KCNJ8 KCNK1 KCNK13 KCNK17 KCNQ1 KCNQ3 KCNS1 KCTD15 KCTD20 KDM4A KDM7A KEL KIAA1549 KIF20B KIF26A KIT KLC1 KLF15 KLF2 KLF6 KLHL14 KLHL5 KPNA2 KPNA6 KRT23 LAMA3 LAMP1 LAMP3 LANCL2 LARP1B LCOR LCP1 LDAF1 LGALS3 LHFPL6 LIFR LIMK2 LIMS1 LIPA LITAF LMCD1 LMLN LMNA LMNB1 LMO2 LNPEP LOXL2 LPAR6 LPCAT2 LPGAT1 LRCH2 LRIG3 LRP5 LRRC32 LRRC8C LRRN2 LSS LTBP1 LY86 LY96 LYST LYVE1 MAEL MAF MAFB MAMDC2 MAMLD1 MAN1A1 MANSC1 MAOB MAP2K5 MAP3K14 MAP3K8 MAP4K4 MAPKAPK5 MARCKSL1 MARCO MAST3 MB MCF2L MCM4 MCRIP2 MCTP2 MDFIC MECR MEGF6 MEOX2 MFAP1 MGAT4B MICALL2 MIER1 MINDY2 MISP MITD1 MLF1 MMEL1 MMP11 MMP15 MMP2 MORC2 MOV10 MPC1 MPDZ MPEG1 MRPL30 MRPS12 MRPS15 MRPS26 MRTFB MSMO1 MST1 MTMR14 MTMR4 MUC13 MXI1 MYBPC1 MYC MYD88 MYH10 MYH7B MYH9 MYL10 MYL3 MYO10 MYO6 MYOZ3 NACA NAMPT NANP NARF NCF4 NDNF NDRG4 NDUFS3 NDUFV1 NDUFV2 NEK6 NELL2 NEO1 NET1 NEURL1 NF2 NFAM1 NFIL3 NFKB1 NFKB2 NFKBIE NHERF2 NHS NIBAN1 NID1 NINJ1 NKRF NKTR NME2 NPNT NPTX2 NRBP2 NRG4 NRGN NRIP1 NRK NRP1 NRP2 NRROS NRSN1 NSD2 NSUN3 NT5C3B NT5DC2 NT5E NTN4 NUAK2 NUB1 NUDT13 NUDT3 NUDT9 NUP210L NUSAP1 NXN NXPH2 ODC1 ODF2L OGFR OLFML2A OLFML3 OPTN ORAI2 ORC3 ORM2 OSGIN1 OTUD4 OXCT1 P2RX4 P2RX7 P2RY6 P3H2 PA2G4 PAAF1 PAK1 PAK2 PARD3B PARP14 PARP9 PBX4 PCBD2 PCGF5 PCMTD2 PCNA PCSK2 PCSK6 PDE10A PDE1C PDGFD PDGFRA PDLIM5 PDZRN3 PDZRN4 PEBP1 PEX5L PFDN5 PFKP PGAP2 PGGHG PGK1 PGR PHACTR2 PHF11 PHKB PHYHD1 PIEZO2 PIP5K1B PITPNC1 PKD1 PKDCC PKIA PKP2 PLA1A PLA2G6 PLAGL1 PLAU PLBD1 PLCL2 PLD1 PLEKHA7 PLEKHG1 PLEKHG4 PLEKHO1 PLIN2 PLK2 PLOD1 PLOD2 PLXNB2 PMAIP1 PNPLA4 PNRC1 POFUT3 POLE3 POSTN PPARGC1A PPHLN1 PPIB PPIC PPIP5K1 PPIP5K2 PPM1K PPP1CB PPP1R3D PRDM1 PRELP PRICKLE1 PRIMA1 PRIMPOL PRKAR1B PRKX PROM1 PROS1 PRSS23 PRXL2C PSCA PSD PSMA4 PSMD10 PSMD7 PSMD9 PSME3IP1 PSME4 PSMG1 PSTPIP1 PSTPIP2 PTBP2 PTBP3 PTGFR PTGFRN PTGR2 PTGS2 PTN PTP4A3 PTPN12 PTPRC PTPRN2 PTPRU PUDP PXK RAB10 RAB11FIP5 RAB19 RAB26 RAB40B RAB44 RAC3 RACGAP1 RACK1 RAI14 RALGDS RAP1A RAP2A RAPGEF5 RASA1 RASGEF1B RASGRP3 RASL11B RBL1 RBMS1 RBP5 RCAN2 RCN1 RDH10 RECK REPS2 RETREG2 RFFL RFTN1 RFTN2 RGCC RGS2 RHOC RHOG RICTOR RIPK1 RIPOR3 RMDN3 RNASEL RNF113A RNF114 RNF138 RNF144A RNF150 RNF19A RNF19B RNF213 RNF216 RNF24 RNF38 RNFT2 ROBO2 ROR2 RP9 RPA1 RPA2 RPAIN RPL10A RPL11 RPL12 RPL13 RPL15 RPL19 RPL21 RPL22 RPL23 RPL23A RPL24 RPL26L1 RPL27A RPL29 RPL3 RPL30 RPL31 RPL32 RPL34 RPL35 RPL36 RPL37A RPL38 RPL39 RPL4 RPL5 RPL6 RPL7 RPL7A RPL8 RPL9 RPLP2 RPS11 RPS12 RPS13 RPS14 RPS15A RPS16 RPS2 RPS20 RPS21 RPS24 RPS25 RPS27A RPS27L RPS28 RPS29 RPS3 RPS3A RPS4X RPS6KA5 RPS7 RPS8 RPSA RRP36 RSAD2 RSPO1 RSPO3 RSPRY1 RUBCN RUBCNL RUNX1 RUNX2 S1PR1 SAMD12 SAMHD1 SAT1 SBF1 SBNO2 SCARA5 SCARB2 SCD SCN3B SCPEP1 SCUBE1 SDC4 SDCCAG8 SDF4 SDK1 SELE SELENOP SEMA4D SEMA5B SEMA7A SENP2 SERINC1 SERPINE2 SERPINH1 SERTAD2 SFRP2 SGMS1 SH3BP4 SH3BP5 SH3KBP1 SH3PXD2B SH3TC1 SH3TC2 SHCBP1 SHISA2 SHISA5 SIKE1 SKI SKP1 SLBP SLC16A6 SLC1A6 SLC20A1 SLC24A1 SLC25A22 SLC25A24 SLC25A29 SLC25A38 SLC25A5 SLC26A11 SLC26A2 SLC29A1 SLC2A3 SLC2A5 SLC30A10 SLC39A8 SLC43A2 SLC43A3 SLC46A2 SLC46A3 SLC60A1 SLC66A3 SLC6A15 SLC6A2 SLC8A1 SLC9D1 SLCO2A1 SLCO2B1 SLCO3A1 SLF2 SMC2 SMC4 SMPD4 SMS SMTNL2 SNAI2 SNAP91 SNX10 SNX3 SNX6 SNX8 SOCS1 SOCS2 SOCS3 SOD1 SORBS1 SOX18 SOX4 SOX6 SP1 SPAG9 SPAM1 SPATA6 SPATS2 SPATS2L SPI1 SPPL2A SPRED1 SPRED2 SPSB1 SPTLC2 SRD5A1 SREK1 SRP72 SSBP3 ST3GAL5 STAB2 STARD3NL STAT1 STAT3 STAT4 STAU2 STC2 STEAP3 STMN1 STMN2 STOML1 STOX2 STS STUB1 STX17 SUCLG2 SUSD3 SUSD5 SYBU SYCE3 SYCP3 SYNM SYNPO SYT1 TACC3 TAGAP TAL1 TAP1 TAP2 TAPBPL TARS1 TASOR2 TBC1D9 TDO2 TDRD6 TENT5A TES TESC TEX2 TF TFCP2L1 TFEC TFPI2 TFRC TGFB2 TGFB3 TGFBI TGFBR2 TGM2 THEMIS2 THUMPD2 TIE1 TIFA TIMM10 TIMP4 TJP1 TKT TLDC2 TLK2 TLR3 TLR4 TLR5 TMCC3 TMED3 TMEFF2 TMEM123 TMEM140 TMEM150C TMEM164 TMEM200A TMEM254 TMEM50B TMLHE TMOD4 TMPO TMPRSS2 TMPRSS7 TMTC4 TNC TNFAIP2 TNFAIP3 TNFRSF11B TNFRSF1A TNFSF10 TNFSF15 TNFSF4 TNFSF8 TNIP1 TNIP2 TNNC2 TNRC6B TNS4 TOMM20 TOR1B TOR2A TOR4A TP53I11 TPH1 TPM2 TPP1 TPPP3 TPRA1 TPRN TPX2 TRAF2 TRAF3 TRAF3IP2 TRAF5 TRAFD1 TRANK1 TRIM14 TRIM24 TRIM25 TRIM35 TRIM47 TRIM65 TRIM7 TRMT9B TRPC3 TRPC6 TRPS1 TSHZ1 TSHZ2 TSNARE1 TSPAN13 TSPAN15 TSPAN18 TSPAN8 TSR3 TTC3 TTC31 TTL TTLL5 TTYH3 TUT4 TXNDC9 TXNRD1 UACA UBA2 UBA6 UBE2G1 UBR2 UBXN6 UFD1 ULK2 UNC13C UNC13D UNC93B1 URI1 URM1 USP12 USP18 USP22 USP35 USP37 USP53 USP6NL VASH1 VCAM1 VCAN VCPKMT VEZT VGLL3 VIPR1 VIPR2 VPS13B VPS33B VPS37B VWA2 VWA8 VWF WBP1L WBP4 WDFY1 WDFY2 WDFY4 WDTC1 WHAMM WIF1 WNT2B WNT3A WNT7A WWC3 XDH XG XPA XPO1 YAP1 YBX1 YBX3 YIPF4 ZBED1 ZBTB16 ZBTB47 ZC3H12A ZCCHC2 ZCCHC24 ZDHHC2 ZEB1 ZFAND2A ZFAND5 ZFHX4 ZFYVE21 ZNF366 ZNF385D ZNF521 ZNF710 ZNRF2 ZYX
